Gene lists read by software from the paper's tables and supplementary files (Rummagene). Names were converted to human gene symbols, whatever the organism studied; row order is not kept.

Genes (19): TPX2, PCLAF, CDC20, NDC80, SHOX2, RRM2, TOP2A, KIF20A, NUSAP1, BIRC5, FN1, CCNB2, SMYD2, PARD3, NCAPG, CENPF, RAD51, ASPM, DLGAP5
Column: 1471-2407-14-526-S2.doc-0-Gene
Caption: 3, normalized to 18S rRNA and HPRT1 levels. We found a significant increase in MCM**2**  Additional file 2The other most up-regulated 20 genes  Click here for file

Genes (8): MCM2, MCM5, MCM10, MCM3, HPRT1, MCM6, MCM4, MCM7
Column: 1471-2407-14-526-S1.doc-0-Gene
Caption: ABI Prism 7900 Sequence Detection System (Applied Biosystems, Carlsbad, CA, USA). A quantity of **1**  Additional file 1Primer sequences and amplification summary  Click here for file

Genes (7): MCM3, MCM2, MCM5, MCM6, MCM4, MCM10, MCM7
Column: 1471-2407-14-526.pdf-4-Gene; 1471-2407-14-526.pdf-5-Parameter

Paper: PMC4223428
